Paper: PMC10081436
Source: Rummagene, which extracts columns of genes from supplementary tables. Genes are given as human symbols even where the study used another organism, and not in the table's order.

Column: media-2.xlsx-TableS7-Table_S7_Bulk_RNA-seq_counts_for_genes_in_the_SEC24D_vand_SUPTAH1_regions
Caption: the subtypes of OFCs. Overall, no gene was significant in either analysis (Figure S1–S2, **Table S2**)
Genes (11): HSF5, METTL14, MKS1, MTMR4, MYOZ2, RNF43, SEC24D, SEPTIN4, SUPT4H1, SYNPO2, TSPOAP1

Column: media-2.xlsx-TableS8-Unnamed_7
Caption: the subtypes of OFCs. Overall, no gene was significant in either analysis (Figure S1–S2, **Table S2**)
Genes (52): ATF7, BARHL2, CREB1, E2F6, EHF, ELF1, ELF3, ELF4, ELF5, ELK4, ERG, ESR2, ETS1, ETV2, ETV6, FEV, FLI1, FOXB1, HIC2, HOXA5, HSF1, HSF2, HSF4, INSM1, JUN, KLF5, NFATC2, NR1H4, NR2C2, NR2F1, NR2F2, NRL, PAX1, PAX9, PBX1, POU5F1, RELA, RELB, RFX4, RORA, RXRG, SP1, SP2, SPDEF, SPI1, SPIC, SRF, STAT3, TF, THAP1, TP73, VDR

Column: media-2.xlsx-TableS11-Unnamed_7
Caption: the subtypes of OFCs. Overall, no gene was significant in either analysis (Figure S1–S2, **Table S2**)
Genes (23): ASCL1, CTCF, EBF1, FOXA1, FOXC2, FOXD2, FOXI1, FOXK1, FOXL1, FOXO4, FOXP1, FOXP2, FOXP3, KLF16, NFATC2, PRDM1, RFX3, RFX4, SNAI2, TBX2, TCF7L1, TF, TP73

Column: nihpp-2023.03.24.23287714v1.nxml--Unnamed_1
Caption: ones for PAX1, and 23 TFBS were created, including ones for Pax6 and PAX9 (**Table 2**)  Transcription factor binding sites altered by SEC24D variants within enhancer regionsTranscription FactorRELARELBEHFELF4PAX1RARA::RXRGSPI1SPICSRF
Genes (8): EHF, ELF4, PAX1, RELA, RELB, SPI1, SPIC, SRF
